Paper: PMC10777066 (part 6 of 6)
Source: Rummagene, which extracts columns of genes from supplementary tables. Genes are given as human symbols even where the study used another organism, and not in the table's order.

Column: mmc3.xlsx-A-HCM_up-regulation-GeneID
Caption: both A-HCM and P-HCM patients. The DEGs of the various phenotypes are listed in **Data S2**  Data S2. The differentially expressed genes of adult and pediatric hypertrophic cardiomyopathy/normal
Genes (1383): ABCA6 ABCC4 ABCG2 ABI3BP ABTB2 ACADL ACAN ACE2 ACOXL ACTA2 ACTG1 ACTG2 ACTN1 ACTN4 ADAM19 ADAM22 ADAMTS10 ADAMTS12 ADAMTS2 ADAMTSL2 ADAMTSL3 ADARB1 ADCY2 ADD2 ADGRA2 ADGRE2 ADGRL3 ADM AEBP1 AFAP1 AFF2 AFF3 AGPAT4 AGRN AHNAK AHNAK2 AJUBA AK5 AKAP12 AKNA AKR1C1 AKR1C2 AKT3 ALCAM ALDH1A3 ALDH1L2 AMIGO2 AMOT AMOTL1 AMOTL2 AMPH ANGPTL1 ANGPTL2 ANGPTL5 ANKRD1 ANKRD34C ANKRD44 ANKRD6 ANKS1B ANLN ANO1 ANO3 ANOS1 ANTXR1 ANXA1 ANXA4 AOC3 AP3M2 APAF1 APBB2 APCDD1L AQP1 ARF3 ARFGEF3 ARHGAP20 ARHGAP22 ARHGAP24 ARHGDIB ARHGEF18 ARHGEF26 ARHGEF28 ARHGEF4 ARID5A ARID5B ARL15 ARMC9 ARPIN ARRDC2 ARRDC3 ARRDC4 ARSG ARSJ ASAP2 ASB1 ASB18 ASPN ATF3 ATG13 ATL3 ATP10A ATP10D ATP11C ATP1A4 ATP8B1 ATP8B2 ATRNL1 ATXN1L AUTS2 AXL AZIN1 AZIN2 B3GALT5 B3GNT5 B3GNT9 BACE1 BACE2 BACH2 BAIAP2L2 BAMBI BBLN BCL2 BCL2L11 BCL6B BDH2 BDNF BGN BICC1 BICD1 BIRC5 BMAL2 BMP2K BMP4 BMP6 BMP8A BMX BNC1 BNC2 BOC BOK BRD3 BRD3OS BRINP1 BRSK1 BST1 BTBD19 BTG2 BUB1 C10orf143 C10orf71 C12orf75 C14orf132 C17orf107 C1QTNF1 C1QTNF2 C1QTNF6 C1QTNF7 C1S C1orf198 C1orf21 C21orf91 C3AR1 C3orf70 C5AR1 CA3 CA5B CABLES1 CACNA2D1 CACNG8 CALCRL CALD1 CALHM2 CAMKK2 CARD6 CARMIL1 CARS1 CASK CASP3 CAVIN1 CBL CBLN3 CBX2 CBX6 CC2D2A CCDC102B CCDC136 CCDC197 CCDC3 CCDC32 CCDC80 CCL14 CCN2 CCN3 CCN4 CCND1 CCNG2 CD163L1 CD1C CD1E CD302 CD4 CD44 CD84 CD9 CD93 CDC42EP1 CDC50B CDH11 CDH23 CDH6 CDK19 CDKL1 CDKN1A CDO1 CDR2 CDT1 CDYL2 CEBPB CEMIP CEMIP2 CENPA CENPP CEP126 CERCAM CFAP251 CFH CFHR3 CHAC1 CHD3 CHRDL1 CHRM3 CHRNA3 CHST15 CHST2 CHST3 CHST6 CHSY3 CLDN1 CLEC11A CLIP2 CLIP3 CLMN CLMP CLU CMIP CMKLR1 CMTM3 CNKSR2 CNN2 CNN3 CNNM2 CNR1 CNTN4 CNTNAP2 COL10A1 COL11A1 COL12A1 COL14A1 COL16A1 COL18A1 COL19A1 COL1A1 COL1A2 COL24A1 COL3A1 COL4A1 COL4A2 COL5A1 COL5A2 COL6A2 COL6A3 COL8A1 COL8A2 COL9A2 COLEC12 COLGALT2 CP CPE CPED1 CPT1C CPXM2 CRABP2 CRACD CREB3L2 CREB5 CRIM1 CRISPLD1 CRISPLD2 CRLF1 CRTAC1 CRTAP CSF1R CSGALNACT2 CSRP1 CST2 CTBS CTDSP2 CTHRC1 CTIF CTSF CTSK CTSO CTTNBP2NL CUX2 CX3CR1 CXCL16 CXCL9 CXCR4 CYB561D1 CYB5D2 CYBRD1 CYP1B1 CYP2U1 CYRIA CYS1 CYTH2 CYTH3 DAAM2 DACT1 DACT3 DAP DAPK1 DAPK3 DBN1 DCHS1 DCLK2 DCLRE1B DCN DCTN1 DDAH1 DDR1 DDR2 DDX49 DEPP1 DEPTOR DGKH DGKI DHH DHRS11 DIAPH1 DIAPH3 DIO2 DIXDC1 DLG5 DLX5 DNAJC22 DNM1 DNMBP DOC2B DOCK1 DOCK11 DOCK4 DOCK9 DOK4 DOK5 DOK6 DPYSL3 DSE DSEL DUSP26 DYNC1LI2 DZIP1 EBF1 ECM1 ECM2 ECRG4 ECT2L EDNRA EEF1A1 EFCC1 EFEMP1 EFHC1 EFHD1 EFNB2 EGR2 EHD2 EIF2AK3 ELAPOR2 ELK3 ELMO1 ELN EML3 EML4 EMP1 ENAH ENC1 ENDOD1 ENPP2 ENTPD1 EPB41L2 EPHA3 EPHB4 EPS8 ERC1 ERC2 ERG ERMAP ESM1 ETV1 ETV4 ETV5 EVC EVC2 EVI5 EVL EXOC3L2 EXT1 EXTL1 F2R F2RL1 F2RL2 FAM107B FAM114A1 FAM124B FAM13B FAM13C FAM171B FAM180A FAM43A FAP FARP1 FAT1 FAT3 FAT4 FAXDC2 FBLN1 FBLN2 FBLN7 FBN1 FBXL19 FBXL20 FBXO17 FGD5 FGF13 FGF2 FGFBP2 FHL3 FHL5 FIBIN FILIP1L FKBP10 FLNA FLNB FLRT2 FMN1 FMNL3 FMO1 FMO3 FMOD FN1 FOXC1 FOXC2 FOXF2 FOXI2 FOXL1 FOXM1 FOXN2 FOXO1 FOXO3 FOXO4 FOXS1 FRAS1 FREM1 FRMD8 FRY FRZB FSCN1 FUT4 FXYD5 FZD2 FZD4 FZD8 GAB2 GADD45A GADD45B GAL3ST4 GALNT10 GALNT18 GALNT2 GAP43 GAREM2 GAS1 GAS2L1 GATAD2A GATM GDF10 GDF6 GDF7 GDPD5 GEMIN4 GGTA1 GINS2 GLDN GLI1 GLI2 GLI3 GLIPR1 GLIPR2 GLIS1 GLIS2 GLIS3 GLT8D2 GNA14 GOLM1 GOLM2 GPA33 GPC6 GPR153 GPR161 GPR173 GPR176 GPR34 GPX8 GRB10 GRIA3 GRID1 GSC GSG1L GSN GSTM5 H2AC25 H2AC6 H6PD HAAO HAPLN1 HAPLN3 HBEGF HCN2 HDAC9 HECTD2 HEG1 HES4 HEYL HGF HIP1 HIVEP2 HMCN1 HMCN2 HMGA2 HNMT HOMER3 HPGDS HR HS3ST1 HS3ST3A1 HSD11B1 HSD11B2 HSPA2 HSPG2 HTR1B HTR2A HTR4 HTRA1 ID4 IER3 IER5 IER5L IFFO2 IFT140 IFT54 IGF1 IGF1R IGF2 IGFBP3 IGFBP5 IGFBP6 IGFBP7 IL13RA1 IL13RA2 IL16 IL17D IL1R1 IL2RA IL31RA ILDR2 INAFM1 INHBA INHBB INPP5D INPP5F INPP5K IP6K1 IQCE IQCN IQGAP1 IQGAP2 IQGAP3 IRAG1 IRAK3 IRS2 IRX6 ISLR ITGA1 ITGA10 ITGA11 ITGA5 ITGA6 ITGA8 ITGA9 ITGB4 ITGB5 ITGBL1 ITIH3 ITIH5 ITLN1 ITPR1 ITPR2 ITPRIP ITPRIPL2 JAG1 JAK2 JAM2 JAM3 JCAD JMJD1C JPH2 KALRN KANK2 KATNIP KCNA5 KCNAB1 KCNB1 KCNC4 KCNE3 KCNE4 KCNJ4 KCNK17 KCNK6 KCNMA1 KCNMB1 KCNMB4 KCNN3 KCNQ2 KCNS3 KCNT2 KCP KCTD11 KCTD17 KDM5B KIAA0753 KIAA1671 KIAA1755 KIF13A KIF13B KIF1A KIF21B KIF23 KIF3B KIF3C KIRREL1 KIT KL KLF10 KLF11 KLF13 KLF5 KLF7 KLF8 KLF9 KLHL2 KLHL29 KLHL36 KMT2A KRT18 KSR1 L3MBTL3 LAMA1 LAMA2 LAMB1 LAMC3 LAMP5 LASP1 LAYN LDLRAD3 LDOC1 LEF1 LEFTY2 LEPR LGI1 LHFPL2 LHFPL6 LIMA1 LIPA LIPH LMO2 LMO3 LMOD1 LMOD2 LNP1 LOXHD1 LOXL1 LOXL2 LOXL4 LRATD1 LRP1 LRP10 LRP1B LRP5 LRRC3B LRRC4C LRRK1 LSP1 LTBP1 LTBP2 LTBP3 LTBP4 LUM LURAP1L LUZP2 LYPD1 LYST MAFB MAFK MAML2 MAML3 MAMLD1 MAN1A1 MAN2A1 MAP1A MAP1B MAP2 MAP2K5 MAP3K3 MAP3K7CL MAP4 MAP4K4 MAP6 MAPK10 MARCKS MARCKSL1 MARVELD1 MAST3 MASTL MBP MCAM MCF2L2 MCM7 MCTP1 MDFIC MDGA1 MDK MED12L MED13L MEDAG MEIS3 MEOX2 MEST MEX3D MFAP2 MFAP4 MFGE8 MGAT3 MGP MICAL2 MID1 MIF4GD MKI67 MME MMP14 MMP16 MMP2 MMP28 MMRN2 MORN3 MPRIP MR1 MRAS MRC1 MRC2 MSTN MTCL1 MTHFD1L MTMR11 MTMR12 MTURN MXD4 MXRA5 MXRA8 MYEF2 MYH10 MYH11 MYH9 MYLIP MYLK MYO1D MYO1E MYO5C MYORG MYOZ1 MYOZ3 MYRIP N4BP3 NAAA NAALADL2 NADK NALF1 NANOS1 NATD1 NAV2 NAV3 NBPF10 NBPF15 NCAPD2 NCKIPSD NCR3LG1 NCS1 NDC80 NDE1 NDRG1 NEK6 NEO1 NES NETO2 NEU3 NEURL1B NFATC2 NHS NHSL2 NIBAN1 NIBAN2 NID1 NKD1 NLGN4X NLRP1 NNMT NOS3 NOTCH2 NOX4 NPNT NPPA NPPB NPR3 NPY1R NR2F1 NR2F2 NRARP NRIP3 NRK NRP2 NRXN2 NT5C2 NT5DC3 NT5E NTM NTNG2 NUAK1 NUP188 NUPR1 NXPH3 NXPH4 NYNRIN OAS3 OGFRL1 OGN OLFML2B OMD ORAI2 ORMDL3 OSGIN2 OTUD1 OTUD5 OXER1 P2RY13 P2RY14 P3H2 P3H3 P4HA3 PABPC4L PABPC5 PACS1 PAFAH2 PAG1 PAK1 PALD1 PALM PALM2AKAP2 PALM3 PAPLN PAPPA PAPPA2 PAPSS1 PARD3B PBLD PCDH10 PCDH12 PCDH15 PCDH17 PCDHB12 PCDHB7 PCDHGA12 PCNX2 PCNX4 PCOLCE PCOLCE2 PCSK1N PCSK5 PDE5A PDE6A PDGFD PDGFRL PDIA5 PDLIM2 PDLIM4 PDLIM7 PDZD4 PDZRN4 PEAK1 PEAR1 PECAM1 PELI2 PELI3 PENK PGM2L1 PHETA2 PHF19 PHF24 PHLDA1 PHLDA3 PHLDB1 PHLDB2 PI16 PI4K2A PID1 PIEZO2 PIK3CG PIK3IP1 PIK3R1 PIK3R6 PIP4K2A PKD2 PKIG PKP1 PLA2G15 PLA2R1 PLAT PLCE1 PLCG2 PLD2 PLEKHA4 PLEKHB1 PLEKHG1 PLEKHG2 PLEKHH2 PLPPR2 PLPPR4 PLS3 PLSCR4 PLVAP PLXDC1 PLXDC2 PLXNA2 PLXND1 PNMA2 PNMA8B PODN PODNL1 PODXL POLR1E POLR2A POSTN PPM1F PPP1R15A PPP1R16B PPP1R26 PPP2R2B PRAG1 PRDM1 PRDM11 PRELP PREX2 PRICKLE2 PRKAB2 PRKCH PRKD3 PRKX PRMT2 PRND PROS1 PRPS2 PRR15 PRR16 PRR5L PRSS23 PRSS35 PRUNE2 PSPH PTGFR PTGIS PTGS1 PTGS2 PTHLH PTK7 PTMS PTPN11 PTPN13 PTPN14 PTPN21 PTPN5 PTPN9 PTPRA PTPRB PTPRD PTPRF PTPRN2 PTPRR PTPRT PURG PWWP3A PXDC1 PXDN QPCT RAB11FIP3 RAB11FIP5 RAB23 RAB31 RAB32 RAB34 RAB3D RAB7B RAB8A RAD51 RAI14 RANBP3L RAP2A RAPGEF5 RAPH1 RASEF RASL11B RASSF10 RASSF2 RBM3 RBMS2 RBMS3 RCN3 RECK REEP3 RERG RFFL RFTN2 RFX8 RGL1 RGS2 RGS4 RGS7BP RHOBTB1 RICTOR RILPL2 RIMS3 RIMS4 RIN2 RIN3 RIPOR2 RNF115 RNF125 RNF152 RNF180 RNF24 ROBO1 RORA RRAS RRAS2 RRM2 RSPO2 RTKN2 RTL3 RTL5 RTN4 RUBCN RUNX1 RUNX2 RXFP2 RYR3 S100A6 S1PR1 SACK1D SACK1H SAMD11 SAMD12 SAMD4A SASH1 SATB2 SBSPON SCARA3 SCARF2 SCG2 SCN4A SCN4B SCRG1 SCRN1 SCUBE2 SDC2 SDC3 SEC24D SEL1L3 SELENOP SELL SEMA3D SEMA3G SEPTIN10 SEPTIN11 SERPINE1 SERPINE2 SERPINF1 SERTAD4 SESN2 SESN3 SETBP1 SETD7 SEZ6L SEZ6L2 SFRP4 SFXN3 SGTB SH3BGRL SH3BP5 SH3BP5L SH3GL1 SH3PXD2A SH3PXD2B SH3RF1 SH3RF3 SHB SHC1 SHISA2 SHROOM2 SHROOM3 SIAH2 SIDT2 SIPA1L1 SIRPA SIX1 SKI SKIL SLC16A12 SLC16A2 SLC16A4 SLC16A9 SLC17A5 SLC1A7 SLC20A1 SLC23A2 SLC24A1 SLC26A4 SLC2A10 SLC39A10 SLC41A2 SLC43A2 SLC4A8 SLC52A3 SLC6A1 SLC9A9 SLC9D1 SLCO2A1 SLIT2 SLITRK4 SMAD3 SMAD9 SMAP2 SMCR8 SMG6 SMOC1 SMOC2 SMURF1 SNCA SNCAIP SNED1 SNTB1 SNTB2 SNX29 SNX30 SNX33 SNX8 SOCS2 SOD3 SORBS3 SORT1 SOX4 SOX5 SOX7 SPARC SPATA2L SPECC1 SPIRE1 SPON2 SPRED2 SPRING1 SPRY4 SPSB1 SRD5A1 SRGAP1 SRGAP3 SRPX2 SRRM4 SSC5D ST6GAL2 ST8SIA2 STAM STARD9 STC1 STC2 STK38L STMN3 STON2 STS STXBP5L STYXL2 SUCNR1 SULF1 SULF2 SULT1B1 SUMF1 SUSD1 SUSD2 SV2A SVEP1 SVIL SWAP70 SYNE3 SYNJ2 SYNPO SYNPO2L SYT1 SYT11 SYT12 SYT17 SYTL2 SYTL5 TACC1 TACR1 TAGLN TAGLN2 TANC2 TBC1D12 TBC1D16 TBC1D2B TBC1D9 TBX15 TCEAL7 TCF4 TCP11L1 TENM4 TEP1 TGFB1 TGFB1I1 TGFB2 TGFB3 TGFBI TGFBR1 THBS1 THBS2 THBS3 THBS4 THG1L THSD7A THSD7B THY1 TIMP1 TIMP2 TIMP3 TK2 TLE1 TLE3 TLL1 TMCC3 TMED3 TMEM100 TMEM130 TMEM132E TMEM140 TMEM200A TMEM233 TMEM255B TMEM44 TMEM45A TMEM59L TMEM74 TMEM98 TNC TNFRSF10C TNFRSF11B TNFRSF4 TNIP1 TNS3 TNXB TOP2A TOP6BL TOX2 TP53 TP63 TPBG TPD52L1 TPM3 TPM4 TPPP3 TPX2 TRABD2B TRAF3 TRAF7 TRAK2 TRIL TRIM11 TRIM35 TRIM41 TRO TRPS1 TSC22D3 TSHZ2 TSHZ3 TSPAN5 TSPAN7 TSPAN8 TTC28 TTC39B TTC9 TTF2 TTLL11 TTLL7 TULP4 TXNDC5 TXNRD1 TYRP1 UACA UBE2H UBE2Q2 UCHL1 UCK1 UCK2 ULK1 UNC5B UNC5C UNC80 URB1 USH1C USP53 UTS2R VASH1 VAV2 VCAN VGLL2 VGLL3 VIM VOPP1 WASF2 WDHD1 WEE1 WIPF1 WIPF3 WTIP WWP2 WWTR1 XG XPC XPO6 XRCC4 XYLB XYLT1 YPEL1 YPEL2 YPEL3 ZBTB16 ZBTB47 ZC3H12A ZCCHC18 ZCCHC24 ZDHHC1 ZFHX3 ZFP36L2 ZFP90 ZNF365 ZNF423 ZNF469 ZNF521 ZNF557 ZNF578 ZNF618 ZNF621 ZNF623 ZNF646 ZNF704 ZNF71 ZNF730 ZNF761 ZSCAN20 ZSCAN22

Column: mmc3.xlsx-A-HCM_up-regulation-gene_name
Caption: both A-HCM and P-HCM patients. The DEGs of the various phenotypes are listed in **Data S2**  Data S2. The differentially expressed genes of adult and pediatric hypertrophic cardiomyopathy/normal
Genes (1384): ABCA6 ABCC4 ABCG2 ABI3BP ABTB2 ACADL ACAN ACE2 ACOXL ACTA2 ACTG1 ACTG2 ACTN1 ACTN4 ADAM19 ADAM22 ADAMTS10 ADAMTS12 ADAMTS2 ADAMTSL2 ADAMTSL3 ADARB1 ADCY2 ADD2 ADGRA2 ADGRE2 ADGRL3 ADM AEBP1 AFAP1 AFF2 AFF3 AGPAT4 AGRN AHNAK AHNAK2 AJUBA AK5 AKAP12 AKNA AKR1C1 AKR1C2 AKT3 ALCAM ALDH1A3 ALDH1L2 AMIGO2 AMOT AMOTL1 AMOTL2 AMPH ANGPTL1 ANGPTL2 ANGPTL5 ANKRD1 ANKRD34C ANKRD44 ANKRD6 ANKS1B ANLN ANO1 ANO3 ANOS1 ANTXR1 ANXA1 ANXA4 AOC3 AP3M2 APAF1 APBB2 APCDD1L AQP1 ARF3 ARFGEF3 ARHGAP20 ARHGAP22 ARHGAP24 ARHGDIB ARHGEF18 ARHGEF26 ARHGEF28 ARHGEF4 ARID5A ARID5B ARL15 ARMC9 ARPIN ARRDC2 ARRDC3 ARRDC4 ARSG ARSJ ASAP2 ASB1 ASB18 ASPN ATF3 ATG13 ATL3 ATP10A ATP10D ATP11C ATP1A4 ATP8B1 ATP8B2 ATRNL1 ATXN1L AUTS2 AXL AZIN1 AZIN2 B3GALT5 B3GNT5 B3GNT9 BACE1 BACE2 BACH2 BAIAP2L2 BAMBI BBLN BCL2 BCL2L11 BCL6B BDH2 BDNF BGN BICC1 BICD1 BIRC5 BMAL2 BMP2K BMP4 BMP6 BMP8A BMX BNC1 BNC2 BOC BOK BRD3 BRD3OS BRINP1 BRSK1 BST1 BTBD19 BTG2 BUB1 C10orf143 C10orf71 C12orf75 C14orf132 C17orf107 C1QTNF1 C1QTNF2 C1QTNF6 C1QTNF7 C1S C1orf198 C1orf21 C21orf91 C3AR1 C3orf70 C5AR1 CA3 CA5B CABLES1 CACNA2D1 CACNG8 CALCRL CALD1 CALHM2 CAMKK2 CARD6 CARMIL1 CARS1 CASK CASP3 CAVIN1 CBL CBLN3 CBX2 CBX6 CC2D2A CCDC102B CCDC136 CCDC197 CCDC3 CCDC32 CCDC80 CCL14 CCN2 CCN3 CCN4 CCND1 CCNG2 CD163L1 CD1C CD1E CD302 CD4 CD44 CD84 CD9 CD93 CDC42EP1 CDC50B CDH11 CDH23 CDH6 CDK19 CDKL1 CDKN1A CDO1 CDR2 CDT1 CDYL2 CEBPB CEMIP CEMIP2 CENPA CENPP CEP126 CERCAM CFAP251 CFH CFHR3 CHAC1 CHD3 CHRDL1 CHRM3 CHRNA3 CHST15 CHST2 CHST3 CHST6 CHSY3 CLDN1 CLEC11A CLIP2 CLIP3 CLMN CLMP CLU CMIP CMKLR1 CMTM3 CNKSR2 CNN2 CNN3 CNNM2 CNR1 CNTN4 CNTNAP2 COL10A1 COL11A1 COL12A1 COL14A1 COL16A1 COL18A1 COL19A1 COL1A1 COL1A2 COL24A1 COL3A1 COL4A1 COL4A2 COL5A1 COL5A2 COL6A2 COL6A3 COL8A1 COL8A2 COL9A2 COLEC12 COLGALT2 CP CPE CPED1 CPT1C CPXM2 CRABP2 CRACD CREB3L2 CREB5 CRIM1 CRISPLD1 CRISPLD2 CRLF1 CRTAC1 CRTAP CSF1R CSGALNACT2 CSRP1 CST2 CTBS CTDSP2 CTHRC1 CTIF CTSF CTSK CTSO CTTNBP2NL CUX2 CX3CR1 CXCL16 CXCL9 CXCR4 CYB561D1 CYB5D2 CYBRD1 CYP1B1 CYP2U1 CYRIA CYS1 CYTH2 CYTH3 DAAM2 DACT1 DACT3 DAP DAPK1 DAPK3 DBN1 DCHS1 DCLK2 DCLRE1B DCN DCTN1 DDAH1 DDR1 DDR2 DDX49 DEPP1 DEPTOR DGKH DGKI DHH DHRS11 DIAPH1 DIAPH3 DIO2 DIXDC1 DLG5 DLX5 DNAJC22 DNM1 DNMBP DOC2B DOCK1 DOCK11 DOCK4 DOCK9 DOK4 DOK5 DOK6 DPYSL3 DSE DSEL DUSP26 DYNC1LI2 DZIP1 EBF1 ECM1 ECM2 ECRG4 ECT2L EDNRA EEF1A1 EFCC1 EFEMP1 EFHC1 EFHD1 EFNB2 EGR2 EHD2 EIF2AK3 ELAPOR2 ELK3 ELMO1 ELN EML3 EML4 EMP1 ENAH ENC1 ENDOD1 ENPP2 ENTPD1 EPB41L2 EPHA3 EPHB4 EPS8 ERC1 ERC2 ERG ERMAP ESM1 ETV1 ETV4 ETV5 EVC EVC2 EVI5 EVL EXOC3L2 EXT1 EXTL1 F2R F2RL1 F2RL2 FAM107B FAM114A1 FAM124B FAM13B FAM13C FAM171B FAM180A FAM43A FAP FARP1 FAT1 FAT3 FAT4 FAXDC2 FBLN1 FBLN2 FBLN7 FBN1 FBXL19 FBXL20 FBXO17 FGD5 FGF13 FGF2 FGFBP2 FHL3 FHL5 FIBIN FILIP1L FKBP10 FLNA FLNB FLRT2 FMN1 FMNL3 FMO1 FMO3 FMOD FN1 FOXC1 FOXC2 FOXF2 FOXI2 FOXL1 FOXM1 FOXN2 FOXO1 FOXO3 FOXO4 FOXS1 FRAS1 FREM1 FRMD8 FRY FRZB FSCN1 FUT4 FXYD5 FZD2 FZD4 FZD8 GAB2 GADD45A GADD45B GAL3ST4 GALNT10 GALNT18 GALNT2 GAP43 GAREM2 GAS1 GAS2L1 GATAD2A GATM GDF10 GDF6 GDF7 GDPD5 GEMIN4 GGTA1 GINS2 GLDN GLI1 GLI2 GLI3 GLIPR1 GLIPR2 GLIS1 GLIS2 GLIS3 GLT8D2 GNA14 GOLM1 GOLM2 GPA33 GPC6 GPR153 GPR161 GPR173 GPR176 GPR34 GPX8 GRB10 GRIA3 GRID1 GSC GSG1L GSN GSTM5 H2AC25 H2AC6 H6PD HAAO HAPLN1 HAPLN3 HBEGF HCN2 HDAC9 HECTD2 HEG1 HES4 HEYL HGF HIP1 HIVEP2 HMCN1 HMCN2 HMGA2 HNMT HOMER3 HPGDS HR HS3ST1 HS3ST3A1 HSD11B1 HSD11B2 HSPA2 HSPG2 HTR1B HTR2A HTR4 HTRA1 ID4 IER3 IER5 IER5L IFFO2 IFT140 IFT54 IGF1 IGF1R IGF2 IGFBP3 IGFBP5 IGFBP6 IGFBP7 IL13RA1 IL13RA2 IL16 IL17D IL1R1 IL2RA IL31RA ILDR2 INAFM1 INHBA INHBB INPP5D INPP5F INPP5K IP6K1 IQCE IQCN IQGAP1 IQGAP2 IQGAP3 IRAG1 IRAK3 IRS2 IRX6 ISLR ITGA1 ITGA10 ITGA11 ITGA5 ITGA6 ITGA8 ITGA9 ITGB4 ITGB5 ITGBL1 ITIH3 ITIH5 ITLN1 ITPR1 ITPR2 ITPRIP ITPRIPL2 JAG1 JAK2 JAM2 JAM3 JCAD JMJD1C JPH2 KALRN KANK2 KATNIP KCNA5 KCNAB1 KCNB1 KCNC4 KCNE3 KCNE4 KCNJ4 KCNK17 KCNK6 KCNMA1 KCNMB1 KCNMB4 KCNN3 KCNQ2 KCNS3 KCNT2 KCP KCTD11 KCTD17 KDM5B KIAA0753 KIAA1671 KIAA1755 KIF13A KIF13B KIF1A KIF21B KIF23 KIF3B KIF3C KIRREL1 KIT KL KLF10 KLF11 KLF13 KLF5 KLF7 KLF8 KLF9 KLHL2 KLHL29 KLHL36 KMT2A KRT18 KSR1 L3MBTL3 LAMA1 LAMA2 LAMB1 LAMC3 LAMP5 LASP1 LAYN LDLRAD3 LDOC1 LEF1 LEFTY2 LEPR LGI1 LHFPL2 LHFPL6 LIMA1 LIPA LIPH LMO2 LMO3 LMOD1 LMOD2 LNP1 LOXHD1 LOXL1 LOXL2 LOXL4 LRATD1 LRP1 LRP10 LRP1B LRP5 LRRC3B LRRC4C LRRK1 LSP1 LTBP1 LTBP2 LTBP3 LTBP4 LUM LURAP1L LUZP2 LYPD1 LYST MAFB MAFK MAML2 MAML3 MAMLD1 MAN1A1 MAN2A1 MAP1A MAP1B MAP2 MAP2K5 MAP3K3 MAP3K7CL MAP4 MAP4K4 MAP6 MAPK10 MARCKS MARCKSL1 MARVELD1 MAST3 MASTL MBP MCAM MCF2L2 MCM7 MCTP1 MDFIC MDGA1 MDK MED12L MED13L MEDAG MEIS3 MEOX2 MEST MEX3D MFAP2 MFAP4 MFGE8 MGAT3 MGP MICAL2 MID1 MIF4GD MKI67 MME MMP14 MMP16 MMP2 MMP28 MMRN2 MORN3 MPRIP MR1 MRAS MRC1 MRC2 MSTN MTCL1 MTHFD1L MTMR11 MTMR12 MTURN MXD4 MXRA5 MXRA8 MYEF2 MYH10 MYH11 MYH9 MYLIP MYLK MYO1D MYO1E MYO5C MYORG MYOZ1 MYOZ3 MYRIP N4BP3 NAAA NAALADL2 NADK NALF1 NANOS1 NATD1 NAV2 NAV3 NBL1 NBPF10 NBPF15 NCAPD2 NCKIPSD NCR3LG1 NCS1 NDC80 NDE1 NDRG1 NEK6 NEO1 NES NETO2 NEU3 NEURL1B NFATC2 NHS NHSL2 NIBAN1 NIBAN2 NID1 NKD1 NLGN4X NLRP1 NNMT NOS3 NOTCH2 NOX4 NPNT NPPA NPPB NPR3 NPY1R NR2F1 NR2F2 NRARP NRIP3 NRK NRP2 NRXN2 NT5C2 NT5DC3 NT5E NTM NTNG2 NUAK1 NUP188 NUPR1 NXPH3 NXPH4 NYNRIN OAS3 OGFRL1 OGN OLFML2B OMD ORAI2 ORMDL3 OSGIN2 OTUD1 OTUD5 OXER1 P2RY13 P2RY14 P3H2 P3H3 P4HA3 PABPC4L PABPC5 PACS1 PAFAH2 PAG1 PAK1 PALD1 PALM PALM2AKAP2 PALM3 PAPLN PAPPA PAPPA2 PAPSS1 PARD3B PBLD PCDH10 PCDH12 PCDH15 PCDH17 PCDHB12 PCDHB7 PCDHGA12 PCNX2 PCNX4 PCOLCE PCOLCE2 PCSK1N PCSK5 PDE5A PDE6A PDGFD PDGFRL PDIA5 PDLIM2 PDLIM4 PDLIM7 PDZD4 PDZRN4 PEAK1 PEAR1 PECAM1 PELI2 PELI3 PENK PGM2L1 PHETA2 PHF19 PHF24 PHLDA1 PHLDA3 PHLDB1 PHLDB2 PI16 PI4K2A PID1 PIEZO2 PIK3CG PIK3IP1 PIK3R1 PIK3R6 PIP4K2A PKD2 PKIG PKP1 PLA2G15 PLA2R1 PLAT PLCE1 PLCG2 PLD2 PLEKHA4 PLEKHB1 PLEKHG1 PLEKHG2 PLEKHH2 PLPPR2 PLPPR4 PLS3 PLSCR4 PLVAP PLXDC1 PLXDC2 PLXNA2 PLXND1 PNMA2 PNMA8B PODN PODNL1 PODXL POLR1E POLR2A POSTN PPM1F PPP1R15A PPP1R16B PPP1R26 PPP2R2B PRAG1 PRDM1 PRDM11 PRELP PREX2 PRICKLE2 PRKAB2 PRKCH PRKD3 PRKX PRMT2 PRND PROS1 PRPS2 PRR15 PRR16 PRR5L PRSS23 PRSS35 PRUNE2 PSPH PTGFR PTGIS PTGS1 PTGS2 PTHLH PTK7 PTMS PTPN11 PTPN13 PTPN14 PTPN21 PTPN5 PTPN9 PTPRA PTPRB PTPRD PTPRF PTPRN2 PTPRR PTPRT PURG PWWP3A PXDC1 PXDN QPCT RAB11FIP3 RAB11FIP5 RAB23 RAB31 RAB32 RAB34 RAB3D RAB7B RAB8A RAD51 RAI14 RANBP3L RAP2A RAPGEF5 RAPH1 RASEF RASL11B RASSF10 RASSF2 RBM3 RBMS2 RBMS3 RCN3 RECK REEP3 RERG RFFL RFTN2 RFX8 RGL1 RGS2 RGS4 RGS7BP RHOBTB1 RICTOR RILPL2 RIMS3 RIMS4 RIN2 RIN3 RIPOR2 RNF115 RNF125 RNF152 RNF180 RNF24 ROBO1 RORA RRAS RRAS2 RRM2 RSPO2 RTKN2 RTL3 RTL5 RTN4 RUBCN RUNX1 RUNX2 RXFP2 RYR3 S100A6 S1PR1 SACK1D SACK1H SAMD11 SAMD12 SAMD4A SASH1 SATB2 SBSPON SCARA3 SCARF2 SCG2 SCN4A SCN4B SCRG1 SCRN1 SCUBE2 SDC2 SDC3 SEC24D SEL1L3 SELENOP SELL SEMA3D SEMA3G SEPTIN10 SEPTIN11 SERPINE1 SERPINE2 SERPINF1 SERTAD4 SESN2 SESN3 SETBP1 SETD7 SEZ6L SEZ6L2 SFRP4 SFXN3 SGTB SH3BGRL SH3BP5 SH3BP5L SH3GL1 SH3PXD2A SH3PXD2B SH3RF1 SH3RF3 SHB SHC1 SHISA2 SHROOM2 SHROOM3 SIAH2 SIDT2 SIPA1L1 SIRPA SIX1 SKI SKIL SLC16A12 SLC16A2 SLC16A4 SLC16A9 SLC17A5 SLC1A7 SLC20A1 SLC23A2 SLC24A1 SLC26A4 SLC2A10 SLC39A10 SLC41A2 SLC43A2 SLC4A8 SLC52A3 SLC6A1 SLC9A9 SLC9D1 SLCO2A1 SLIT2 SLITRK4 SMAD3 SMAD9 SMAP2 SMCR8 SMG6 SMOC1 SMOC2 SMURF1 SNCA SNCAIP SNED1 SNTB1 SNTB2 SNX29 SNX30 SNX33 SNX8 SOCS2 SOD3 SORBS3 SORT1 SOX4 SOX5 SOX7 SPARC SPATA2L SPECC1 SPIRE1 SPON2 SPRED2 SPRING1 SPRY4 SPSB1 SRD5A1 SRGAP1 SRGAP3 SRPX2 SRRM4 SSC5D ST6GAL2 ST8SIA2 STAM STARD9 STC1 STC2 STK38L STMN3 STON2 STS STXBP5L STYXL2 SUCNR1 SULF1 SULF2 SULT1B1 SUMF1 SUSD1 SUSD2 SV2A SVEP1 SVIL SWAP70 SYNE3 SYNJ2 SYNPO SYNPO2L SYT1 SYT11 SYT12 SYT17 SYTL2 SYTL5 TACC1 TACR1 TAGLN TAGLN2 TANC2 TBC1D12 TBC1D16 TBC1D2B TBC1D9 TBX15 TCEAL7 TCF4 TCP11L1 TENM4 TEP1 TGFB1 TGFB1I1 TGFB2 TGFB3 TGFBI TGFBR1 THBS1 THBS2 THBS3 THBS4 THG1L THSD7A THSD7B THY1 TIMP1 TIMP2 TIMP3 TK2 TLE1 TLE3 TLL1 TMCC3 TMED3 TMEM100 TMEM130 TMEM132E TMEM140 TMEM200A TMEM233 TMEM255B TMEM44 TMEM45A TMEM59L TMEM74 TMEM98 TNC TNFRSF10C TNFRSF11B TNFRSF4 TNIP1 TNS3 TNXB TOP2A TOP6BL TOX2 TP53 TP63 TPBG TPD52L1 TPM3 TPM4 TPPP3 TPX2 TRABD2B TRAF3 TRAF7 TRAK2 TRIL TRIM11 TRIM35 TRIM41 TRO TRPS1 TSC22D3 TSHZ2 TSHZ3 TSPAN5 TSPAN7 TSPAN8 TTC28 TTC39B TTC9 TTF2 TTLL11 TTLL7 TULP4 TXNDC5 TXNRD1 TYRP1 UACA UBE2H UBE2Q2 UCHL1 UCK1 UCK2 ULK1 UNC5B UNC5C UNC80 URB1 USH1C USP53 UTS2R VASH1 VAV2 VCAN VGLL2 VGLL3 VIM VOPP1 WASF2 WDHD1 WEE1 WIPF1 WIPF3 WTIP WWP2 WWTR1 XG XPC XPO6 XRCC4 XYLB XYLT1 YPEL1 YPEL2 YPEL3 ZBTB16 ZBTB47 ZC3H12A ZCCHC18 ZCCHC24 ZDHHC1 ZFHX3 ZFP36L2 ZFP90 ZNF365 ZNF423 ZNF469 ZNF521 ZNF557 ZNF578 ZNF618 ZNF621 ZNF623 ZNF646 ZNF704 ZNF71 ZNF730 ZNF761 ZSCAN20 ZSCAN22
